Source: Rummagene, which extracts columns of genes from supplementary tables. Genes are given as human symbols even where the study used another organism, and not in the table's order.

Genes (761): CCNB1 ZNF385C LYSMD1 SMARCD3 YJEFN3 POLR2L HID1 AMD1 IL11RA SOSTDC1 NMRK1 IFT140 ATP10B EGLN3 NDUFAF2 NME4 RHOQ THNSL2 OPTN STAT2 LIMD2 CCDC183 SCARA3 SLC23A2 NRBP2 PRB2 CEACAM6 YPEL3 PMM1 SPRR1A PRSS2 WDR27 DIMT1 BCAS3 PON3 TTLL6 FNDC4 JUNB PPP2CA VEGFA SCX NEIL1 ABCE1 PLEKHA4 FBXO44 DUSP1 ZNF514 ROBO3 LDAF1 BDH2 TMEM8B MT1E GIPR PLXDC2 NDNF LPCAT2 CNN3 FAM131C PCNA H6PD MAGEA3 CREB3L1 MUC1 SELENBP1 NDRG1 MAGEA6 DHDH LCK NHERF4 NCMAP LMNB1 DENND5A NTF4 KIF19 BRIX1 POU6F1 ZDHHC8 SLC26A11 MAPK8IP3 SCD5 ATF3 CROCC SPHK1 DNAJC18 AQP1 NDUFS6 OBSL1 IDH3A CCDC146 ECHDC2 CDKN3 CYP26B1 NLRX1 SLC60A1 FBXL16 PLD2 ANO3 PRDM5 ANKZF1 TPPP KCND1 ZNF334 SRM RFC3 ECI2 EDN1 SEMA4A TP53I13 MALRD1 GALNT6 TMEM98 CCT5 EPHB3 ATP8B3 DLL4 HSPH1 KDM4B CDK18 PIP5KL1 GRHL3 CCNA2 KCNC3 TSPAN33 SCAMP5 PA2G4 JUN FHIP2B NEBL SMIM10L1 SIGLEC10 CLHC1 LPIN3 FOXO4 SLC39A5 TDRD7 ULK1 RASAL1 THG1L TIPIN RND2 PLOD2 PPFIA4 CATSPER2 GBP4 CXCL16 ANKRD13A SBSPON SARDH CCDC78 PGGT1B AGBL2 SERP2 ANXA2 ZBTB4 LMF1 DMKN NR2F2 GSDMB ADA ATF5 ZNF260 NOP16 ADAMTS13 PPP1R15A HSH2D MPP2 YPEL5 EPHX4 CCDC136 DUSP7 CES4A PRCP NOXA1 AUTS2 GJB2 ALOX12B PRKCG EIF1AX ALOX15 ODAD1 ABCC3 GEMIN5 SRFBP1 DUSP4 SYTL1 SZT2 FRY TESK2 AMT SNAI3 POLR1G CYP3A5 PCOLCE CCN2 CCDC57 GLS2 GGH PROCA1 ZNF83 PKN3 TBX6 STAT5B KIF12 RRM2 MAB21L4 SCARF2 MAPK3 TSPAN13 SLC27A1 CERCAM ALDH6A1 RASL10B CTNNA2 NEK9 TTC7B C1orf115 L3MBTL1 DDIT4 KIFC2 PTPRB SMARCA1 MAMDC4 PCED1A MUC13 AURKA VANGL2 TMEM91 BCL6 ZBTB10 NRP1 CARMIL2 CCDC88A PAQR6 NRSN2 SELENON SULT2B1 FBXO43 PTPRO AMIGO2 ADCY5 COMMD10 CDC25A HERC3 HNRNPAB ELAPOR2 ABAT LAMP3 GCLM MEX3B CHORDC1 LANCL2 P2RY2 CEACAM19 PLCE1 CDCA3 WHRN TNNT1 ACSF2 PPP2R3A NRN1 CFAP96 SFTPA2 DEF6 ASIC1 FAM111B MMP14 CACNA1F IDUA RTN4RL2 EHHADH LAMB2 NSUN7 SELENOW SVIP ADRM1 DNHD1 MACROD1 CTSV RGS2 CD74 PRX SYNE4 FAM167B DDX27 BACE1 PNPLA7 THRA INPP5J WDR59 BTN2A2 THOC3 GNG7 POF1B SPRR3 NDRG2 CALB2 MYH15 WNK4 KCNAB3 UST BAIAP3 PLEKHG4 C2orf92 MC1R SMIM15 PACSIN3 THBS3 PCED1B KLK11 SERINC4 CTSK MACC1 FAM3D NSUN2 KRT80 ENDOV ADGRL1 TMC6 SMPD3 TCAF2 HEXD RRP9 P3H3 LRATD1 CYP2U1 SPACA6 PDGFB KRT8 TOMM40 NR4A1 YWHAH DYNC2I1 ZFP90 AK1 CLSTN3 EZH1 N4BP2L1 ALDOC GSTM4 KRCC1 SPATA20 NUPR1 AMN FBXO36 CFAP43 EMP1 NOXO1 TRABD2A PTHLH APOE NOC4L PDK1 KIAA1549 ATP2A3 DELE1 ENO3 ZNF395 BAG2 UTP15 EME1 EGR1 SLC7A2 MPV17L2 HACE1 ANXA5 FAM13A WDR19 CRTAP SPNS2 RCN3 RAD51AP1 SPRY4 C1RL TM9SF2 ASAP3 CCDC24 DLG4 CELSR3 CCT6A PLCG1 CARD14 CTPS2 ARHGEF40 EFNB2 BIVM DCST2 ZFP36 CFAP69 MEGF8 CDKL2 NICN1 GCGR TMEM25 NDUFAF4 FABP1 PLK2 TNC ENGASE ZNF358 PGM1 KDM3A GPX1 CCZ1 PFDN2 G6PD IFT80 SLC2A10 BRSK2 SHISA4 ITM2C SLC9A5 ABTB1 PABPC1L RAP2B SCPEP1 XYLT2 GOLGA8A PDE4A CALCOCO1 PPP2R5B AJM1 CFAP251 ASF1A CES3 GCNT1 MAMDC2 PSMG1 ECM1 KLHL5 BLMH UPK3B EGR2 TP53INP1 DCPS ERO1B LRP1 UAP1L1 ATF7IP2 RIMBP2 NHLRC4 LDHD FLT3LG FBXL20 RHPN1 LGR5 SLC28A3 AXL FOS RNF207 AZIN2 HMGCS1 CACNB1 PARD6G ALPK1 VAT1 CYCS IKZF3 OBSCN ITGA1 PDE12 FAM53C IFI35 PDE10A ENO2 CSAD LIMS2 FKBP10 LRRC37B PI3 ANGPTL4 FAXDC2 ANO9 ARHGEF25 ASIC3 PDK4 EPB41L2 DDIT3 IFNLR1 S1PR2 LRRN4 VSIG10L HSPA4 NXPH4 UNC119 ISOC1 PIK3R3 TUBA4A FAM171A2 TBKBP1 TCN1 PCYOX1L MTREX CAPS KRT18 DNAJA1 SLCO3A1 SPIRE2 ZDHHC2 CSE1L CABP4 ABCA5 CRYM TSSK3 TPST1 PPARD ZNF160 TNFRSF10D RAB40B EXOC7 NPM1 LRRC23 MCOLN2 ATG16L2 ANTXR2 ZNF34 TSPOAP1 ZSCAN30 GALNT8 GNB3 DYNC2H1 SHF SEMA6C FGF11 AHSA1 PPP1R14C HS1BP3 GDPD3 NFATC4 MATCAP1 TXNRD3 SNX10 CDC20 APH1B KLF15 HMGCL WDR97 CC2D2A DSCC1 SGK1 DOCK6 REPS2 FZD2 BNIP3L MELTF MT1A TMEM74B H2BC21 DRC12 PLEKHF1 HDAC5 NHS SLC38A11 CEACAM5 INPPL1 RELL2 GDF11 ANXA3 PHC1 MYO7A CLDN2 PAQR8 PYROXD2 ZNF337 ANXA6 COL18A1 ARHGAP31 BCORL1 NUDC GRB7 COXFA4L2 ANXA1 CACYBP GAA SLC9A3 TTC6 SGSH STAT5A MUC2 CD83 NDST1 TXN SPMIP4 MYO15B CAMK1D KLHL24 PALM3 TTLL3 CSTF2 FABP6 TLE2 C1R TMEM94 TRIB2 ADAM19 LZTS3 ZMAT1 MLXIPL DBNDD1 UBIAD1 RAB29 CCDC191 DOC2A HAUS7 ACBD4 PNCK PMEPA1 GRID2IP SSTR1 GPR162 SEC31B GALK1 CLIP3 SEMA3G KLF4 TGIF2 LMNTD2 SLC35E2B NLGN2 BRI3BP UBE2S EBNA1BP2 PLIN1 SALL4 POLR3K P4HA1 PIGZ CCDC170 PAPLN SLC35G2 CCDC86 ADCY4 COL27A1 IL27RA ARMCX3 SGSM2 TMT1A HOOK2 WSB1 FAM229A BAHCC1 LGR6 GHDC RECQL5 SPRR1B SYNCRIP ICAM1 GGT6 LINGO1 FMNL3 HHAT FZD4 ADPRHL1 PRSS23 SAT2 PPP1R1B FOSB GIGYF1 UHRF1 MISP ATG3 PHF21A RUSC2 ACAD10 QPRT TGFB1 ZNF493 GUCA2A TMEM229B ANXA13 AQP7 TMEM254 P2RX4 LARGE2 UCP2 SLC29A4 ARHGDIB CA11 TMX4 GOLGA8B ZNF655 GAREM2 CCDC40 BIRC7 EPHA10 IGFL2 KREMEN1 BRD8 MIF4GD RARS1 KLK6 PFKFB4 TTC1 SEMA4F MYLK FBF1 PSMA3 EPN2 TSPAN1 LMBR1L TUBG2 ZC4H2 CDK5RAP3 PLIN5 AGO4 ANKRD22 TNFRSF21 LYRM9 SFN BTBD8 GRAMD1C PCDH12 GSAP PLA2G2A CHD3 MEGF6 HSF4 ANKRD45 ACCS TCEA3 MAP3K10 RILPL1 PAN2 RIMS3 MRPS30 PHGR1 FCHSD1 CLEC3A KCNAB2 KLHL22 TXNIP SUB1 KLF6 MUC3A SCEL RFK PTTG1 PDCD6 EBF4 EPHB6 RASSF6 RNF213 VWA3A SNTA1 EVL ARMH1 WNT10B PDE4C EPOR CLCA4 FMNL1 TUT4 SULF2 ATG2B RNF183 RDH10 SLC7A7 SOX12 PLA2G6 CUL9 ARAP3 PIK3IP1
Column: 41598_2018_33527_MOESM2_ESM.xlsx-Table_S5_Diff_Exp-Table_S5_Differentially_expressed_genes_comparing_parental_HT-29_to_HT-29_TM9SF2_KO_cells
Caption: genetic screens, including screens for liver, pancreatic, breast, and gastric cancer (see Supplementary Table **S2**)  Supplementary Data

Paper: PMC6193042
